Paper: PMC11439700
Gene lists read by software from the paper's tables and supplementary files (Rummagene). Names were converted to human gene symbols, whatever the organism studied; row order is not kept.

Column: fendo-15-1458848.nxml-Table_2-Protein_name
Genes (8): SIRT5, PIN1, BCAT2, AR, CBX4, EBF2, METTL3, TBX15
